Source: Rummagene, which extracts columns of genes from supplementary tables. Genes are given as human symbols even where the study used another organism, and not in the table's order.

Genes (625): AARS1, ABCE1, ABCF1, ACACA, ACLY, ACOT7, ACOT9, ACTB, ACTC1, ACTN1, ACTN4, ACTR3, ADAR, AHCY, AHNAK, AHNAK2, AHSA1, AIMP2, AKAP1, AKAP8, AKAP8L, AKR1B1, AKR1C1, ALDH18A1, ALDH1A1, ALDH9A1, ALDOA, ANKHD1, ANKRD17, ANKRD50, ANLN, ANP32B, ANXA1, ANXA2, ANXA6, AP2B1, APEX1, ARF1, ARHGAP5, ARHGDIA, ARHGEF2, ARID4B, ASMTL, ASNS, ASPM, ATAD3A, ATAD3B, ATAD3C, ATIC, ATP1A1, ATP2A2, ATP2B4, ATP5F1A, ATXN2L, BACH1, BCAP31, BCAR3, BIRC6, BRAT1, BUB3, C1QBP, CAD, CALB2, CALR, CAND1, CANX, CAP1, CAPN1, CAPN2, CAPZB, CARM1, CARS1, CCNB1, CCT2, CCT3, CCT4, CCT5, CCT6A, CCT7, CCT8, CDC37, CEP170, CFL1, CHCHD4, CHERP, CHORDC1, CIAPIN1, CKAP4, CKAP5, CLIC1, CLTC, CLUH, CNBP, COPA, COPB1, COPG1, CORO1C, COTL1, CPNE3, CPSF3, CSDE1, CSE1L, CSTB, CTPS1, CTTN, CYB5B, CYFIP1, DARS1, DBN1, DCD, DDX1, DDX17, DDX20, DDX21, DDX39B, DDX3X, DDX46, DDX5, DDX6, DFFA, DHX15, DHX9, DIS3, DLAT, DLD, DLST, DNAJA1, DNAJA2, DNAJC7, DNAJC9, DNM1L, DNMBP, DNMT1, DOCK11, DOCK7, DPP9, DPYSL2, DSP, DST, DSTN, DYNC1H1, DYNC1I2, DYNLL1, EDC4, EEF1A1, EEF1A2, EEF1G, EEF2, EFTUD2, EIF2S1, EIF2S2, EIF2S3, EIF3A, EIF3B, EIF3C, EIF3D, EIF3H, EIF4A1, EIF4G1, EIF5A, EIF5B, ELAC2, ELAVL1, EMD, ENO1, EPRS1, ERCC6L, ERRFI1, ESD, ESYT1, EZR, FABP5, FAM120A, FARSB, FASN, FASTKD4, FDPS, FKBP4, FLNA, FLNB, FUBP3, FXR1, GAPDH, GART, GBE1, GBF1, GCN1, GDI2, GEMIN4, GEMIN5, GFPT1, GLRX3, GLUD1, GMPS, GNAI3, GNB2, GNL3, GOPC, GOT2, GPI, GPRC5A, GSPT1, GSTP1, GTF2I, GTF3C1, GTF3C3, H1-2, H1-5, H2BC12L, HADHA, HARS1, HAT1, HCFC1, HDAC1, HDHD5, HDLBP, HEXIM1, HK1, HK2, HMGB1, HNRNPA1, HNRNPF, HNRNPH1, HNRNPK, HNRNPL, HNRNPM, HNRNPU, HPRT1, HRNR, HSP90AA1, HSP90AB1, HSP90B1, HSPA1A, HSPA4, HSPA5, HSPA8, HSPA9, HSPD1, HSPH1, HUWE1, IARS1, IARS2, IGF2BP3, ILF2, ILF3, IMPACT, IMPDH2, INF2, IPO4, IPO5, IPO7, IQGAP1, IRS1, ITPA, KARS1, KDM3B, KHDRBS1, KHSRP, KIF11, KIF1B, KIF20A, KIF2C, KIF4A, KIF5B, KLC1, KPNA4, KPNB1, KRT10, KRT14, KRT16, KRT2, KRT5, KRT6A, KTN1, LARP1, LARS1, LAS1L, LDHA, LGALS1, LMNA, LONP1, LRPPRC, LRRC59, LRRFIP1, LSM12, MACF1, MAP4, MATR3, MAVS, MCCC1, MCCC2, MCM3, MCM4, MCM5, MCM6, MCM7, MDH1, MDH2, MDN1, MMS19, MSH2, MSH6, MSN, MTCL1, MTHFD1, MTHFD1L, MYBBP1A, MYH10, MYH9, MYL6, MYOF, MYPN, NAA15, NAE1, NAP1L1, NARS1, NCAPD2, NCAPH, NCEH1, NEK9, NFKB2, NME2, NOL9, NONO, NOP58, NPEPPS, NPM1, NRDC, NSUN2, NT5DC1, NUCLEOLIN, NUP153, NUP155, NUP205, NUP88, NUP93, OAT, OGA, OGDH, OGFR, OGT, OSBP, PA2G4, PABPC4, PAFAH1B1, PAICS, PARP1, PBK, PC, PCBP1, PCBP2, PCCA, PCCB, PCNA, PCYT1A, PDCD6IP, PDHA1, PDIA3, PDIA4, PDIA6, PDS5A, PEPD, PFKL, PFKP, PFN1, PGAM1, PGD, PGK1, PHB1, PHGDH, PHLDB2, PKM, PLCG1, PLEC, PLIN3, PMPCA, PMPCB, POLR1A, PPA1, PPIA, PPM1G, PPP1CA, PPP1R18, PPP2CA, PPP2R1A, PPP2R2A, PRDX1, PRDX3, PRDX4, PRDX6, PREP, PRKDC, PRMT1, PRMT5, PRPF40A, PRPF8, PRPS1, PRRC2C, PRSS1, PSAT1, PSMC2, PSMD1, PSMD2, PSMD3, PSME1, PSME2, PSME4, PTBP1, PTGES3, PTPN1, PTPN11, PTPN12, PYCR2, PYGB, PYGL, RAB15, RAB27B, RAB3GAP2, RAB7A, RABGAP1, RACK1, RAN, RANBP1, RANBP2, RANGAP1, RAPH1, RARS1, RBBP7, RBM39, RCC2, RECQL, RNF213, RNH1, RNPEP, RPL10, RPL10A, RPL11, RPL12, RPL13, RPL13A, RPL14, RPL15, RPL17, RPL18, RPL18A, RPL19, RPL22, RPL23, RPL24, RPL27A, RPL28, RPL29, RPL3, RPL30, RPL32, RPL34, RPL35A, RPL36, RPL36A, RPL37A, RPL38, RPL4, RPL5, RPL6, RPL7, RPL7A, RPL8, RPL9, RPLP0, RPN1, RPS11, RPS12, RPS13, RPS14, RPS15A, RPS16, RPS17, RPS18, RPS2, RPS20, RPS23, RPS25, RPS26, RPS27, RPS27A, RPS3, RPS3A, RPS4X, RPS5, RPS6, RPS8, RPS9, RPSA, RRP12, RRP1B, RTN3, RTN4, RUFY1, RUVBL1, RUVBL2, S100A6, SART3, SDHA, SEC16A, SEC23IP, SEC24C, SEC61A1, SEPTIN7, SERPINB6, SERPINB8, SERPINB9, SF3B1, SF3B3, SHMT2, SKP1, SLC16A1, SLC16A3, SLC25A3, SLC25A5, SLC25A6, SLC3A2, SLC7A5, SMC2, SMN1, SMS, SMURF2, SND1, SNRNP200, SOAT1, SPAG5, SPAG9, SQSTM1, SRM, SRP68, SRRM2, SRRT, SRSF3, STAT1, STAT3, STOML2, STRAP, STT3B, SUGP2, SUGT1, SYNCRIP, TARS1, TBC1D2, TBCD, TCOF1, TCP1, TECR, TFRC, TGM2, TIMM50, TIPRL, TKT, TLN1, TMOD3, TMPO, TNPO1, TNS3, TOMM40, TOP1, TP53, TPM3, TRAF1, TRAP1, TRIM25, TRIM28, TRIP12, TRIP6, TRMT1, TTLL12, TUBA1B, TUBA1C, TUBB, TUBB2A, TUBB3, TUBB4B, TUBB6, TUFM, TXNL1, TXNRD1, U2AF2, U2SURP, UAP1, UBA1, UBA6, UBE2O, UBR4, UPF1, UQCRC1, USP10, USP14, USP5, USP7, VAPA, VAPB, VARS1, VASP, VCL, VCP, VDAC2, VDAC3, VIM, VPS35, WAPL, WARS1, WDR1, WDR77, XPO1, XPO5, XPOT, XRCC5, XRCC6, XRN2, YARS1, YWHAB, YWHAE, YWHAG, YWHAQ, YWHAZ, ZFYVE16, ZNF217, ZNF638
Column: mmc2.xlsx-Combined-Alternate_ID
Caption: Supplemental Table S1

Paper: PMC9062249
